Gene lists read by software from the paper's tables and supplementary files (Rummagene). Names were converted to human gene symbols, whatever the organism studied; row order is not kept.

Genes (134): RORA, BMPER, GATA6, G0S2, SMOC2, ICAM1, SMTNL2, CCL3L3, ADGRL3, PTGER2, CCL4L2, CHRNB4, CD6, DDIT3, EPHB2, TGM2, ADCYAP1, AGT, SFRP2, STAR, CCL2, TREM2, SCIMP, ECE1, SLC8A1, TWIST1, FCN1, MMP9, ID2, NFAM1, PROK2, CRABP2, LILRB2, EDN3, FST, GATA5, ALX1, TGFB2, NLRC4, CD38, CEACAM4, ATXN1, ZBTB20, FLRT2, CADM1, ADRA2C, IL4I1, IL1A, LRRK2, ROR2, CCR1, ELOVL3, FLRT1, SMAD7, P2RX7, RGS4, CXCR4, BASP1, PLAT, PLXNA1, FCGR1A, CXCR2, MNDA, ESRRG, SCT, MDK, PPARGC1A, CNR1, TLE6, CASP1, FAM20C, CCL3, ADGRB3, CCR5, HOXC4, ADRB3, RELN, SEMA3A, CA2, NPNT, FGR, PRKD1, POSTN, AZU1, ALOX12, TENM4, DRD2, SOX9, CARD9, CCR2, ITGB2, LRP1, MSX2, HIPK2, FGF9, ITGAX, CSF1, IRF1, THRA, TBXAS1, PTN, EDNRA, NLRP12, CHI3L1, CEBPB, FOXC2, CCR3, TLR4, NTRK2, CD101, AR, CXCL8, TNFSF9, SLIT2, DCX, CD1D, CRB2, IL15RA, SOX5, ANXA1, PLXNA2, PPARG, GLI3, S100A9, GADD45G, CCL4, SKIL, PANX2, NTRK1, PTPRD, ITGAM, THBS1, TLR5, SNAP91
Column: 41587_2024_2360_MOESM11_ESM.xlsx-GO_terms-Unnamed_2; 41587_2024_2360_MOESM11_ESM.xlsx-GO_terms-Unnamed_4

Genes (40): CCL2, CD38, CXCR4, TREM1, ID1, MAFB, ITGAM, CD180, CCR1, HOXA1, LTB4R, OLR1, THBS1, GATA6, G0S2, FBP1, BCL2A1, UPP1, FGR, MYBPH, TLR5, ICAM1, CEBPB, ALOX5AP, SMOX, CHI3L1, CD1D, S100A9, LILRB2, SLC2A5, TNFSF9, PTGES, FCMR, GAS7, PALLD, SNTB1, TGM2, PLEKHO1, DHRS3, RAB20
Column: 41587_2024_2360_MOESM11_ESM.xlsx-GO_terms-Unnamed_14; 41587_2024_2360_MOESM11_ESM.xlsx-GO_terms-Unnamed_16

Genes (12): ANPEP, PTPRC, SPN, CD19, THY1, CD44, NT5E, CD8A, CD33, CD34, CD4, CD38
Column: 41587_2024_2360_MOESM26_ESM.xlsx-Antibodies-Supplementary_Table_24_Antibodies_used_for_flow_cytometry

Genes (14): HLF, AGTR2, IL33, CD34, ALDH1A1, ALDH1A2, HOXA9, GJA5, DLL4, EDN1, CYP26B1, CXCR4, RARB, RUNX1
Column: 41587_2024_2360_MOESM28_ESM.xlsx-ED_Fig_8-Unnamed_2

Paper: PMC12339382 (part 4 of 4)
